Paper: PMC7585203
Gene lists read by software from the paper's tables and supplementary files (Rummagene). Names were converted to human gene symbols, whatever the organism studied; row order is not kept.

Column: 13072_2020_366_MOESM2_ESM.xlsx-Sheet1-Unnamed_0
Caption: The H3K9me**2**  Additional file 2: Table S1. Complete methyl reader domain microarray data as quantified by ArrayNinja software
Genes (164): CDY1, ASXL3, SP140L, MAD2L1, YTHDC2, MLLT6, MTA3, YTHDF2, MECP2, INTS12, NSD2, CBX8, FXR2, KDM1B, ZMYND8, CXXC1, TDRD10, PHF1, RERE, KAT5, SMARCC2, PHF19, PHF21B, BRD1, CBX2, BAZ2A, MIER2, KDM7A, STK31, SP100, PHF20, ZCWPW2, MAD2L2, BRPF3, ZGPAT, MTF2, TRIM33, MORC3, CHD3, DNMT3A, PYGO2, FXR1, ZMYND11, BAHD1, MTA2, YTHDF3, CHD9, BAZ1A, CHD8, CBX4, TDRD9, SETDB1, ING5, AKAP1, CHD2, KAT6B, SGF29, JADE2, SP140, MLLT10, ING3, PHF24, UHRF2, PHF23, HORMAD1, ASXL2, BAZ1B, TDRD5, SHPRH, ASXL1, TDRKH, ING4, SUV39H2, CDYL2, ASH1L, PWWP2B, DIDO1, JADE3, PHF3, PHF13, UHRF1, CHD4, PWWP2A, CHD5, RCOR3, AIRE, PCNA, MSH6, PHF10, MIER1, ARID4A, BAZ2B, MORC2, TRIM28, CHD7, TRIM66, DPF2, MORC4, SUV39H1, ING2, CBX7, CBX1, JADE1, SND1, TAF3, EP300, KAT8, PYGO1, RAG2, SMARCC1, TCF19, CBX6, MORF4L1, GLYR1, DNMT3B, YTHDF1, RCOR1, YTHDC1, CBX5, KMT2E, HDGFL1, L3MBTL1, PHF21A, BRPF1, BPTF, PHF8, RCOR2, SMNDC1, MSL3, PHF20L1, ZCWPW1, MORC1, RSF1, ORC1, HORMAD2, SP110, MIER3, NSD1, DTX4, KDM4B, L3MBTL3, HDGF, FMR1, HDGFL3, TRIM24, PWWP3B, PHRF1, FBXL19, CHD6, KAT6A, DPF1, NSD3, PHF2, CHD1, ARID4B, LIN9, MTA1, CBX3, KDM4C, PSIP1, MBD5, TDRD3, DPF3, ING1
